Source: Rummagene, which extracts columns of genes from supplementary tables. Genes are given as human symbols even where the study used another organism, and not in the table's order.

Genes (5): COL6A2, CCL7, CLEC7A, IL1B, MRC1
Column: ott-13-3839.nxml--Genes
Caption: 23 genes had no significant correlation (P > 0.05), the genes are shown in **Table 3**  The Prognostic Information of the 20 Key Candidate GenesCXCR3CCR5CXCL1IL10RAPTPRC

Genes (5): CXCR3, CXCL1, IL10RA, PTPRC, CCR5
Column: ott-13-3839.nxml--Unnamed_2
Caption: 23 genes had no significant correlation (P > 0.05), the genes are shown in **Table 3**  The Prognostic Information of the 20 Key Candidate GenesCXCR3CCR5CXCL1IL10RAPTPRC

Paper: PMC7212782
